Gene lists read by software from the paper's tables and supplementary files (Rummagene). Names were converted to human gene symbols, whatever the organism studied; row order is not kept.

Genes (8): KMT2E, FOXP2, SLC25A40, GTF2I, VPS50, CASR, DMTF1, FGF13
Column: 12885_2020_7571_MOESM4_ESM.xlsx-Table_S4-Unnamed_8
Caption: to exon 2 of ABCB1 as a result of an intron 1 breakpoint (Table S**4**)  Additional file 4: Table S4. Translocations involving ABCB1 intron 1 detected by targeted nanopore sequencing of HGSC, AML and THP-1 samples

Paper: PMC7654162
